Paper: PMC7201180
Gene lists read by software from the paper's tables and supplementary files (Rummagene). Names were converted to human gene symbols, whatever the organism studied; row order is not kept.

Column: main.nxml--Gene
Caption: (P < .05), they were not robust to FDR correction in this cell type (**Table II**)  CIT identifies genes for which DNAm likely mediates RA genetic riskCD4+T cellANKRD55JAZF1ORMDL3FCRL3IL6STC11orf10TAX1BP1GSDMBB cellCCR6IKZF3
Genes (10): FCRL3, JAZF1, ANKRD55, TAX1BP1, TMEM258, IL6ST, GSDMB, CCR6, IKZF3, ORMDL3

Column: mmc2.xlsx-Supplementary_Table_6-Unnamed_11
Caption: Tables E1-E21
Genes (36): HIBADH, PRDM16, FADS1, RPS26, TTC34, ORMDL3, SPRED2, PLD4, PHF19, JAZF1, DRC5, GSDMB, SYNGR1, TXNDC11, COG6, ANKRD55, SH3PXD2A, DLK2, FCRL1, FADS2, YDJC, RASGRP1, IGSF3, TMEM216, LRRC3C, BLK, MACIR, IRF5, PDE2A, EOMES, FAM167A, CCR6, MMEL1, VPS37C, FCRL3, RAD51B

Column: mmc2.xlsx-Supplementary_Table_7-Table_S7
Caption: Tables E1-E21
Genes (101): E2F1, CHD1, IKZF1, SMC3, SIN3A, JUNB, RCOR1, PML, NR2F2, PBX3, ELK1, RFX5, CREB1, BCL3, GTF2F1, MEF2C, STAT5A, JUND, HDAC2, MYBL2, FOS, MAX, FOXA1, EP300, CEBPB, POU2F2, HMGN3, YY1, FOXM1, KDM5B, EZH2, EBF1, NFIC, ARID3A, MXI1, ZBTB33, ZBTB7A, BCL11A, TAF1, POU5F1, SP1, RAD21, GATA2, TF, STAT3, IRF1, TEAD4, SMARCC1, RUNX3, USF1, NFATC1, WRNIP1, GATA3, REST, EGR1, TAF7, SRF, FOSL2, ESR1, MTA3, ELF1, TAL1, JUN, ZNF263, MEF2A, UBTF, TCF12, RBBP5, MAFF, POLR2A, BCLAF1, USF2, TCF7L2, ZNF143, TRIM28, MAZ, SP2, CTCF, SPI1, NR3C1, ATF2, CCNT2, RELA, BATF, GATA1, CTBP2, MYC, MAFK, GTF3C2, FOXA2, E2F6, CHD2, TBP, PAX5, BHLHE40, TCF3, BACH1, GABPA, CTCFL, THAP1, TBL1XR1

Column: mmc2.xlsx-Supplementary_Table_7-Unnamed_6
Caption: Tables E1-E21
Genes (100): TCF12, BACH1, UBTF, CBX3, RUNX3, TAF1, FOSL2, SP2, SIN3A, BCL11A, CHD1, TFAP2C, FOXP2, CHD2, TAF7, SREBF1, SUZ12, NR3C1, POU2F2, EZH2, SPI1, CCNT2, KDM5B, USF1, JUND, FOS, MXI1, CEBPB, USF2, TCF3, MAX, E2F6, GATA1, ZBTB33, STAT3, MYC, SMARCC1, JUN, GATA2, MAZ, ESR1, FOXA1, IRF4, CTCF, PML, RBBP5, RELA, MAFK, EP300, FOXM1, PHF8, STAT5A, HDAC1, REST, BATF, NFYB, SETDB1, TAL1, TEAD4, TFAP2A, ZNF263, WRNIP1, SP1, E2F4, ZBTB7A, PAX5, NR2F2, GATA3, MYBL2, TBP, ZNF143, TF, HDAC8, TCF7L2, HMGN3, ATF2, TBL1XR1, IRF1, BCL3, STAT1, EBF1, POLR2A, ZNF217, EGR1, YY1, SAP30, RCOR1, RAD21, NFIC, HDAC2, MEF2C, E2F1, GABPA, CTBP2, NFATC1, TRIM28, MEF2A, CREB1, ELF1, BHLHE40

Column: mmc2.xlsx-Supplementary_Table_9-Table_S9
Caption: Tables E1-E21
Genes (126): SMC3, TRIM28, CEBPB, CTBP2, E2F4, SPI1, UBTF, BRCA1, EGR1, JUND, STAT1, NFIC, EZH2, ATF3, PML, KDM5B, EP300, PBX3, FOXA1, TBL1XR1, TF, FOXM1, RCOR1, SIN3A, ATF2, YY1, USF2, POLR2A, MEF2A, FOXP2, SMARCB1, STAT5A, BCL11A, SAP30, STAT2, PHF8, IKZF1, ZBTB7A, TAF7, BACH1, MYBL2, E2F6, ATF1, GTF2F1, BATF, MAZ, ZEB1, CBX3, RUNX3, ZNF143, RXRA, BCL3, MAFK, NRF1, TFAP2C, TAL1, ZNF263, HDAC2, POU2F2, MEF2C, RELA, CTCF, GABPA, STAT3, IRF1, EBF1, HDAC8, GATA3, REST, SMARCC2, NFYB, USF1, E2F1, SMARCC1, POU5F1, SRF, TCF3, TEAD4, TAF1, HMGN3, WRNIP1, JUNB, TFAP2A, SP1, MTA3, ZBTB33, GATA2, RBBP5, NANOG, BCLAF1, GTF3C2, SP2, MAX, NR2F2, ZNF274, NR3C1, GATA1, PAX5, HDAC1, CCNT2, SIRT6, RFX5, IRF4, BHLHE40, CHD2, RAD21, MYC, TCF7L2, ARID3A, TBP, ELK1, CREB1, JUN, ETS1, FOSL2, CTCFL, FOSL1, NFATC1, CHD1, TCF12, MXI1, FOXA2, SP4, ELF1, FOS, SMARCA4

Column: mmc2.xlsx-Supplementary_Table_9-Unnamed_6
Caption: Tables E1-E21
Genes (118): TBL1XR1, GTF2F1, REST, NFATC1, RELA, FOS, GATA2, NR2F2, SAP30, TCF12, WRNIP1, SP4, MAZ, EBF1, E2F4, CHD1, SMARCC1, SMARCB1, SIN3A, BCLAF1, ZEB1, RFX5, CTBP2, CBX3, NRF1, ETS1, SRF, NFYB, UBTF, ZNF263, TAF7, STAT3, ESR1, ZBTB7A, PAX5, FOXP2, POU2F2, BACH1, CEBPB, MXI1, MEF2A, TEAD4, EGR1, EZH2, FOXA1, HDAC8, ZBTB33, HMGN3, ELF1, RAD21, CTCFL, MYC, RUNX3, JUND, CREB1, TBP, SUZ12, MAFK, MEF2C, GABPA, RXRA, BCL3, PML, SPI1, MTA3, SP1, SIX5, STAT5A, JUN, BCL11A, USF2, TFAP2A, TFAP2C, RCOR1, CTCF, ELK1, TAF1, ARID3A, ATF3, PBX3, RBBP5, NFIC, TCF3, SMC3, CHD2, GATA1, NANOG, NFE2, PHF8, YY1, EP300, FOXM1, STAT1, NR3C1, USF1, HDAC1, BHLHE40, IRF1, TAL1, ATF2, TCF7L2, HNF4A, KDM5B, FOSL2, IKZF1, GATA3, HDAC2, BATF, NFYA, MAX, POLR2A, CCNT2, TF, E2F6, E2F1, IRF4, ZNF143, MAFF

Column: mmc2.xlsx-Supplementary_Table_10-Table_S10
Caption: Tables E1-E21
Genes (124): JUND, ELF1, FOXM1, ATF3, TCF3, ATF2, EP300, TF, CTCF, SMARCC1, EBF1, NFATC1, PAX5, GTF2F1, EGR1, TRIM28, BRCA1, TBL1XR1, MEF2A, JUN, RELA, CHD1, SPI1, CEBPD, IKZF1, SMC3, WRNIP1, EZH2, BACH1, RFX5, NR2F2, RBBP5, CEBPB, IRF4, ZNF143, PBX3, SREBF1, FOXP2, MAFK, CTCFL, E2F1, BHLHE40, CCNT2, POLR2A, IRF1, GTF3C2, TEAD4, ZBTB7A, POU2F2, BCL3, STAT3, SUZ12, FOXA1, ZKSCAN1, UBTF, ZBTB33, PRDM1, ZNF217, YY1, CHD2, PML, SMARCB1, MYBL2, GABPA, POU5F1, RCOR1, GATA3, BATF, RUNX3, TCF12, BCLAF1, GATA1, MEF2C, E2F6, TAF1, CBX3, TAF7, STAT5A, MBD4, MXI1, HNF4A, KDM5B, JUNB, TFAP2C, CTBP2, GATA2, ARID3A, MAZ, SIN3A, TBP, ELK1, MAX, HDAC2, FOS, TCF7L2, ESR1, BCL11A, NR2C2, FOSL2, SP4, ETS1, TFAP2A, NFYB, NFIC, NRF1, MTA3, ELK4, MYC, USF1, ZNF263, SETDB1, NR3C1, NFYA, PPARGC1A, SP1, STAT1, E2F4, MAFF, HMGN3, FOXA2, RAD21, USF2, CREB1, REST

Column: mmc2.xlsx-Supplementary_Table_10-Unnamed_6
Caption: Tables E1-E21
Genes (112): FOSL2, TBL1XR1, E2F1, MAX, JUN, EBF1, SP4, PAX5, GABPA, TCF7L2, FOXA1, RELA, NR3C1, EGR1, E2F4, ATF1, TRIM28, MAFK, RXRA, MEF2A, SMARCA4, IRF1, BATF, CTBP2, GATA2, TFAP2C, RUNX3, JUND, ESR1, TFAP2A, TEAD4, NR2F2, NFIC, EP300, MTA3, ELF1, TF, IKZF1, ZBTB7A, SPI1, ELK1, REST, FOXP2, ZNF217, MBD4, PML, NR2C2, SETDB1, SMARCC1, ATF3, BCL11A, BCL3, HDAC2, WRNIP1, FOS, KDM5B, USF2, ARID3A, RCOR1, CHD2, TBP, SIRT6, SMC3, STAT5A, MAZ, MYBL2, FOXA2, BACH1, PHF8, RAD21, BHLHE40, MYC, MXI1, TAL1, HNF4G, SUZ12, SP1, STAT3, GATA1, JUNB, GTF2F1, ZNF263, CHD1, SMARCB1, SIN3A, HMGN3, HNF4A, CBX3, FOSL1, STAT2, UBTF, IRF4, PBX3, TAF1, USF1, FOXM1, RBBP5, CTCF, TCF3, CEBPB, NFATC1, E2F6, EZH2, POLR2A, ZNF143, YY1, TCF12, ATF2, GATA3, STAT1, BCLAF1, POU2F2

Column: mmc2.xlsx-Supplementary_Table_13-Table_S13
Caption: Tables E1-E21
Genes (116): HDAC2, STAT3, NR2C2, IKZF1, RCOR1, BCL11A, GATA1, MAZ, CTBP2, ATF2, NR2F2, MAFF, BATF, REST, MEF2C, SMARCC2, CEBPD, POLR3A, ATF3, NFIC, IRF1, JUNB, TRIM28, WRNIP1, CHD1, TCF12, ZBTB7A, E2F6, PHF8, EP300, POLR2A, MAX, SUZ12, STAT5A, TFAP2C, GATA2, USF1, ATF1, SMARCB1, SIN3A, UBTF, FOS, EBF1, SPI1, BCLAF1, RXRA, BHLHE40, ELK1, SMC3, RUNX3, MAFK, CTCF, ZBTB33, JUN, MEF2A, IRF4, ZNF274, BCL3, EGR1, ZNF143, CEBPB, MYC, E2F1, ZEB1, GATA3, PML, USF2, NFE2, POU2F2, SRF, STAT1, JUND, MTA3, NFATC1, RFX5, TCF3, HMGN3, E2F4, GABPA, RBBP5, TAF1, MXI1, TAF7, NRF1, TFAP2A, PRDM1, TBL1XR1, RELA, NR3C1, ZNF263, GTF2F1, TBP, HNF4A, ELF1, CHD2, MBD4, FOSL2, YY1, BRCA1, EZH2, FOXM1, POLR3G, FOXP2, SETDB1, RAD21, TF, HNF4G, HDAC1, TCF7L2, CCNT2, FOXA1, TEAD4, MYBL2, SAP30, SP1, PAX5

Column: mmc2.xlsx-Supplementary_Table_13-Unnamed_6
Caption: Tables E1-E21
Genes (123): JUND, STAT1, SMARCA4, POLR2A, USF2, ELF1, RCOR1, GATA1, TBP, MXI1, KDM5B, EBF1, CTCF, TRIM28, TAF7, RUNX3, YY1, TCF12, CEBPB, BCL3, MAFK, MYC, REST, PML, GATA2, SRF, CHD1, ZNF143, GABPA, CEBPD, POU2F2, EP300, SPI1, SMARCB1, IRF1, RELA, UBTF, ZNF263, ESR1, FOXM1, RAD21, FOXP2, ATF2, TBL1XR1, RBBP5, NR2F2, JUN, SIN3A, ZBTB33, SMC3, EGR1, TCF7L2, NFATC1, STAT3, FOSL1, BHLHE40, ATF3, ELK1, BCL11A, MAX, GATA3, TAL1, E2F4, FOXA1, CTCFL, HDAC2, HNF4G, BCLAF1, E2F1, USF1, IKZF1, NR2C2, CCNT2, NR3C1, BATF, SMARCC2, ARID3A, RXRA, MTA3, PHF8, ATF1, E2F6, SETDB1, BRCA1, JUNB, FOXA2, NFIC, FOSL2, EZH2, SP1, HDAC1, TFAP2C, PAX5, STAT5A, ZBTB7A, CTBP2, TF, MEF2C, CREB1, SUZ12, TCF3, HNF4A, TEAD4, HMGN3, SP4, CHD2, MYBL2, MEF2A, ETS1, SMARCC1, TAF1, BACH1, WRNIP1, MAZ, FOS, TFAP2A, RFX5, MAFF, SAP30, GTF2F1, CBX3, ZNF217, IRF4

Column: mmc2.xlsx-Supplementary_Table_15-Unnamed_2; mmc2.xlsx-Supplementary_Table_17-Unnamed_3
Caption: Tables E1-E21
Genes (8): TAX1BP1, TMEM258, FCRL3, ORMDL3, GSDMB, ANKRD55, IL6ST, JAZF1

Column: mmc2.xlsx-Supplementary_Table_15-Unnamed_9; mmc2.xlsx-Supplementary_Table_17-Unnamed_14
Caption: Tables E1-E21
Genes (15): ALKBH7, IL6ST, TAX1BP1, ORMDL3, CDK2AP1, EEF1AKMT3, ZC2HC1A, RGS14, PKIA, JAZF1, SHMT1, ANKRD55, ZNF688, GSDMB, RAB24

Column: mmc2.xlsx-Supplementary_Table_15-Unnamed_16; mmc2.xlsx-Supplementary_Table_17-Unnamed_25
Caption: Tables E1-E21
Genes (11): DRAP1, MAP2K5, SMARCE1, TAX1BP1, ORMDL3, JAZF1, IL18R1, RERE, GSDMB, ZNF839, CD247

Column: mmc2.xlsx-Supplementary_Table_15-Unnamed_23; mmc2.xlsx-Supplementary_Table_17-Unnamed_36
Caption: Tables E1-E21
Genes (7): PLEKHM1, KANSL1, RILPL2, PLEC, CDK2AP1, NSF, GRINA

Column: mmc2.xlsx-Supplementary_Table_16-Unnamed_2; mmc2.xlsx-Supplementary_Table_18-Unnamed_3
Caption: Tables E1-E21
Genes (14): BLK, CDK12, TXNDC11, XKR6, SLC4A7, IKZF3, CCR6, ORMDL3, FAM167A, NEIL2, GSDMB, FCRL3, IRF5, MSL1

Column: mmc2.xlsx-Supplementary_Table_16-Unnamed_9; mmc2.xlsx-Supplementary_Table_18-Unnamed_14
Caption: Tables E1-E21
Genes (14): EEF1AKMT3, EAF2, GSDMB, HIP1R, PKIA, TEAD2, CD37, ORMDL3, ATP23, IQCB1, SHMT1, GOLGB1, RGS1, ZC2HC1A

Column: mmc2.xlsx-Supplementary_Table_16-Unnamed_16; mmc2.xlsx-Supplementary_Table_18-Unnamed_25
Caption: Tables E1-E21
Genes (9): PGAP3, RERE, TNFSF4, MSL1, SMARCE1, CDK12, GSDMB, IKZF3, ORMDL3

Column: mmc2.xlsx-Supplementary_Table_16-Unnamed_23; mmc2.xlsx-Supplementary_Table_18-Unnamed_36
Caption: Tables E1-E21
Genes (9): UQCC1, NSF, RBM6, GRINA, YEATS4, HIP1R, LYZ, CSK, PARP10
